Paper: PMC8789275
Gene lists read by software from the paper's tables and supplementary files (Rummagene). Names were converted to human gene symbols, whatever the organism studied; row order is not kept.

Column: elife-70680-supp2.docx-0-Name
Caption: interferometry (BLI) to determine dissociation constants that ranged from 0.18 μM to 63 μM (**Supplementary file 2**)  Dissociation constants for MassTitr peptides derived from human proteins binding to monomeric ENAH EVH1 domain
Genes (17): ABI3 ACTA1 SHROOM3 ZYX ABI1 NHSL3 FHOD1 TENM1 SYNPO2 NHSL1 FYB1 NUTM2E LPP TNK2 TJAP1 FBLIM1 PCARE

Column: elife-70680-supp1.xlsx-MassTitr_Hits-Gene
Caption: and classified as either high-affinity or low-affinity as described in the methods (Figure 1C, **Supplementary file 1**)  MassTitr hits and annotated ENAH interactors
Genes (75): SLC17A8 OCSTAMP MID2 MUC3A ZBED4 FHOD1 NOBOX NUTM2G SOCS7 NLRC5 ABI3 SUPT20H NHSL3 LRRC55 LPP FMN2 FYB1 AEBP1 ZNF398 LAMB3 MIA3 GPR155 KANSL2 DMTF1 TP53I13 PRCC WBP2 DMXL2 AFDN SYNPO2 ZNF292 PNPLA8 FBLIM1 IFT52 FAT1 ZNF669 PTPRU NHSL1 ZC3H12A PITPNM2 MAGED1 IRF2BPL FAM219B TGM4 SHROOM3 LARP1 PEX12 ENAH TJAP1 SETD1B ZYX TNK2 TP53BP2 FAT3 NUP155 XIRP2 PWWP2B OLIG3 XIRP1 FHDC1 PKD1 CA6 DDAH2 ZNF490 TENM1 NUTM2E ZNF33A NFE2 NRXN2 DMRTB1 EVL PCARE GJD2 ABI1 MARVELD2

Column: elife-70680-supp1.xlsx-Putative_interaction_partners-Gene
Caption: and classified as either high-affinity or low-affinity as described in the methods (Figure 1C, **Supplementary file 1**)  MassTitr hits and annotated ENAH interactors
Genes (33): TP53BP2 SOCS7 NHSL3 FMN2 MIA3 AFDN PCARE TJAP1 TNK2 FAT1 TENM1 NHSL1 ABI1 MARVELD2 MAGED1 FHDC1 ABI3 FAT3 FBLIM1 ZC3H12A FHOD1 EVL XIRP1 NFE2 ENAH SYNPO2 SHROOM3 TP53I13 LPP FYB1 ZYX XIRP2 IFT52
